Paper: PMC13533992
Gene lists read by software from the paper's tables and supplementary files (Rummagene). Names were converted to human gene symbols, whatever the organism studied; row order is not kept.

Column: v1.xml-Table_2-ID
Genes (18): FAU, PSMD1, RPS13, RPS15, RPS16, RPS17, RPS18, RPS19, RPS20, RPS21, RPS23, RPS24, RPS25, RPS26, RPS27, RPS28, RPS29, RPS5
